Paper: PMC8340129
Source: Rummagene, which extracts columns of genes from supplementary tables. Genes are given as human symbols even where the study used another organism, and not in the table's order.

Column: main.nxml--Unnamed_0
Caption: to identify potential prognostic markers among the characters generated from iClusterPlus for different cancers. **Table 1**  Significant prognostic marker selected by Cox modelCOAD-READTUBA1CPSCAKRT15STADRPL13LIHCADAM9PPP1CBESCACLCA2SAMD9HSPD1GFPT1PAADcg24109894/PSMB2cg05316065/GSDMCKRT6CMYOFcg00412772/C19orf33KRT6AMXRA5cg15484375/SAA1CAPN2CAP1YWHAZSH3BGRL3SYPL113q12.3CAPN1CLIC4KRT16RHOCATP2A3PLAUFKBP8cg05659947/C4BPBcg25577842/WT1-AS17p12
Genes (26): PLAU, CLIC4, RHOC, SAMD9, HSPD1, KRT6C, MYOF, CAP1, SH3BGRL3, CLCA2, MXRA5, CAPN2, PSCA, YWHAZ, ADAM9, GFPT1, RPL13, PPP1CB, CAPN1, KRT6A, SYPL1, KRT15, FKBP8, KRT16, ATP2A3, TUBA1C
